Source: Rummagene, which extracts columns of genes from supplementary tables. Genes are given as human symbols even where the study used another organism, and not in the table's order.

Genes (19): FOXP4, PTEN, CCN4, SLC25A15, FOXO3, KIF18A, LHPP, MAPK1, YES1, PDCD10, KLF5, ADAM17, MCL1, RBM39, TET1, LHX2, HK2, PCDHA8, HOXB13
Column: main.nxml--Gene
Caption: been validated to be related or unrelated to some clinicopathological parameters of PCa patients (**Table 3**)  Relationship between circRNAs level and clinicopathologic characteristics in PCaSLC19A1ARPCHAD8FOXO3ABCC4ITCHMTO1CRKLKDM1APDLIM5HIPK3PAPPAMBOAT2BTG2FMN2ROCK2LARP4P2RX1

Genes (17): SLC19A1, AR, MTO1, ROCK2, FOXO3, BTG2, HIPK3, ABCC4, KDM1A, PDLIM5, LARP4, ITCH, P2RX1, CRKL, FMN2, PAPPA, MBOAT2
Column: main.nxml--Host_gene

Paper: PMC8585584
